Source: Rummagene, which extracts columns of genes from supplementary tables. Genes are given as human symbols even where the study used another organism, and not in the table's order.

Genes (628): GNAI2, CIDEB, MCMDC2, ANKRD1, RAD23A, SEPTIN2, ZNF544, BCCIP, DNAAF5, PLEKHG4B, PHYKPL, SF3A1, SYNM, PPP1R9A, ITGA7, RUBCNL, PAQR4, SIX1, GTPBP1, ATF6B, FAM120A, LTBP1, MYH11, TAGLN, PSMB7, ATP1B1, ERGIC1, KAZN, PLN, CS, CDH26, TAF11, ABI2, TMEM8B, EIF4G1, PRPF8, IGF2, CFAP410, DTWD1, SAP18, KARS1, ARMC9, PPP6R2, KIF1C, APLP2, LTO1, TCHP, GOSR1, NKAIN3, SSB, IDH2, CIMIP2A, MXRA7, NR2C2, MYL4, FAM163B, SZT2, G6PC3, IMMP1L, SLC2A12, NOC2L, MASTL, SKP2, LUC7L2, SEC23A, ENOSF1, SLC35A3, UNC45B, RSPH10B, PRPF39, RCHY1, INTU, ATP1A2, ADH5, FNTB, RANBP9, ANAPC16, FBXO32, SPA17, B3GALT5, MYOCD, PAQR3, FAIM2, MYRF, USP8, PREB, MYOZ2, PCSK7, PRUNE2, SCN3B, PITPNA, THRAP3, SMPD4, BEST1, C1QBP, ANKS1B, HCCS, SPCS1, ZNF219, TP53INP2, ATP1A1, P2RY11, HIPK2, STK24, SAMD8, NEK9, GOLIM4, SAV1, MRPS7, TSR3, ST13, SLC6A8, ST8SIA5, TTC7B, MYH6, PBX1, ATP2A2, ZSWIM9, BTD, BAIAP3, SLC38A10, ATP1B2, LDLRAD2, ANKRD17, PACRGL, LRRC59, SYNPO, PDXDC1, ATF5, COL27A1, SLC20A2, DNAJC7, NPRL3, CHTF8, ADRM1, ADAM17, CHERP, UQCC3, USP6NL, GNG4, TIMM22, CUL4A, NEO1, DPCD, TPM1, DIMT1, HIP1, GNL3L, VSIG10L2, RAB35, TRPM3, SACK1F, ARPC5, SON, ASF1A, GLYR1, KIF9, UTP15, C15orf40, MAPT, SEPTIN9, TCP11L1, GIT2, MYL7, NT5C2, SYNE3, MOCS1, DNAJC17, RAB3IP, MRAP, C1orf198, PLXNA1, PRDM2, CDC42EP3, ACTN4, ANKRD6, ZEB2, CTSC, ITGA6, DAPK2, UQCC6, NAA15, PRLR, OR5A1, AHCYL2, HNF4A, C22orf23, TRIM14, PCCB, ARPC4, BECN1, NDE1, RFC5, TSPAN18, CHD8, UBE2E1, CACYBP, HDGFL3, SRGAP1, RABGAP1L, SLC20A1, PIAS2, PLEKHG3, NEBL, VRK2, TUBGCP2, FANCL, TUBG1, QTGAL, LTAP1, MR1, SNX22, B4GALNT2, AFG3L2, TMEM178B, HEYL, UGT3A1, HDLBP, CDC42SE1, DGAT1, GPANK1, PCBP2, LDLR, BAZ2A, KCTD2, MAP4K4, RNF13, WWP1, RPL11, TMEM179, SCML4, EXOSC3, NUP62, SMARCB1, NCSTN, SDCCAG8, TRIM67, SRPRB, RUSF1, HDGF, DONSON, CFAP157, TNR, NKD1, SLC3A1, SLC22A13, LYST, EIF4G2, DIS3, BBIP1, AZIN2, GPRC5B, PPHLN1, HSPG2, CLVS1, PLLP, RGP1, XPO4, SDR39U1, ACTB, YIPF2, NCOA4, KNOP1, AFF1, OR9Q2, DES, EMC10, DTWD2, FGF7, LDHA, TF, TUBGCP4, TCEANC2, CTSB, FHOD3, PAM, DOC2A, EPHA4, B3GALNT2, ATP5ME, VSTM4, BTG1, MTHFD2, SMAD3, COPG2, UTP23, NSUN5, MROH8, RPL13, MEIOC, RPL14, PCM1, SLC19A1, CMTM7, STK25, POLG, MYL3, RAB7A, HRC, PPIL2, ATG10, CCND1, TSPYL1, URM1, CLCN6, KDM2B, NUCKS1, SRRM2, TP53I11, MAT2A, DYNC1H1, SGSM1, RPH3A, CMTM5, NDUFA2, PMPCB, ENTREP1, GNB1, PTPRA, LTBP3, PGPEP1, XCR1, DENND2B, PDE4DIP, ERMP1, BRD3, HEG1, IDH3A, AP1M1, EIF5A, GPR137, CFLAR, TTN, PDLIM2, TNC, TLCD2, TXNL1, FRAS1, THBS1, ZNF516, SNX24, GLIS3, ZRANB1, SYNC, POMZP3, ARL6IP4, APP, SLC6A11, PRRC2C, MEF2A, TVP23A, MRAS, CLTC, RAD1, CRYZ, PSAP, MTDH, GLIPR1, KIAA0319L, TMX2, ENTPD5, FARP2, POTEM, COL2A1, ALDOC, REV1, SPTBN1, RLIG1, FZD4, NFE2L1, MPPE1, SNX11, DSE, GYG1, PSMC3IP, LNX1, NCAPD2, C12orf56, TPD52L2, CHD3, EIF3L, ZNF428, HIF1A, HYI, DYRK1A, SRSF2, ZCCHC17, SUCLA2, AP5S1, FBXO11, WDR1, ORAI2, EPN2, GABPA, ACSBG1, ZNF276, FBN2, MDH2, RAF1, TMEM97, ZKSCAN2, PPP1CA, SH3D19, CALD1, BAG2, GOLGB1, NONO, KCND1, BTBD18, EFCAB10, B3GNT4, PDCD4, SNAPC5, CEACAM1, ZMYM4, BCAS4, GGCX, PGM5, SLC2A4RG, ASPH, PEA15, ARHGEF9, LIPG, MAFK, ATP5F1E, HEATR1, TBCB, CCDC51, NCKAP1L, USP13, TSLIG1, FANCA, RPAIN, BMP2K, ZSCAN31, CFL1, HM13, LRIG1, RNF168, POLR2C, SLC35E4, ATP6V1C2, PRPF40B, FANCI, SERF2, VPS37A, CEBPZOS, FARP1, RIMS2, NHP2, ACTG1, BRF2, KRT8, AFF4, DBNL, EME1, TCEAL9, MRPL19, ZG16, DBN1, TNNT2, TMEM65, DVL3, NTMT1, FAM222B, AP3D1, NKIRAS2, LRTM2, EIF2AK1, CEP68, ZBTB25, MRPS34, RPL23, ACTMAP, RBIS, CD226, PLEKHH1, RAB5A, HSD17B1, CBX7, MBD5, PDE1B, CENPO, SLC45A4, KDELR1, PAFAH1B1, LMX1B, TMEM233, SLITRK1, TMEM263, SCYL3, HIPK3, DISP2, SHOX2, FEM1B, PCDH9, RPL35A, ATP5F1A, EZH1, MFAP3L, WNK1, TMEM79, KIF13A, CCSAP, ANAPC13, SNX32, HIGD2A, KAT5, CANX, SAE1, UFM1, CCDC7, KRR1, GLRX5, OGFOD2, LMAN2, OGFOD1, CERKL, RPL10, DCLRE1C, SCN1B, RSL1D1, OR2A5, SH3BGR, CDCA7L, PDHA1, FGF2, SFRP1, ATP23, UBASH3B, RAB6A, MFSD11, TP53I13, ARMC5, LIMD2, NOP14, FAM228B, FAM117A, NAP1L4, NKX6-2, TRIM35, ENO3, CNN1, TRMT112, MRPS25, TGFB1, ADORA1, KLHDC4, CDK4, AOC3, FADS2, BRD7, MYADM, SLC25A35, THAP6, GGACT, SPARC, TECR, GPSM2, ILK, FBXL3, ZNF215, MGAT4B, SUPT7L, GRIN2B, SLC37A2, MAP2K1, ADAMTSL1, APPL1, HK1, KCP, ZFYVE21, ACO2, PLPP1, PTMS, PRKCZ, ELK4, LHFPL4, HNRNPUL1, DDAH1, SLC5A6, LRRC49, MYH10, ATP10A, VCF1, MXD3, STUB1, RTL8C, SP3, EXOSC9, TMEM87A, CNNM2, MAPK1, MAP3K12, LRRFIP1, EIF5B, GUF1, ACTC1, BRD3OS, ABHD2, NOTCH2NLC, CYB561D2, C19orf44, ELOA, HNRNPA2B1, VPS26B, MLLT11, TPGS2, ZSCAN12, ABCB9, GYS1, PLTP, ACP2, SCRN1, POLR3H, PPP2CA, TIMM17B, SORBS1, DIPK1B, MAP6, P4HB, CACNA1E, HSPB7, MMACHC, METTL6, BRD4, ADAR, PALLD
Column: supplementary_table_3_bbac419.xlsx-Covid_miRNA_targets-Unnamed_1
Caption: Click here for additional data file

Genes (259): MEIS2, ANXA8, BDNF, PCDHGA2, APBA1, SPOCK1, FYB2, NPPA, GABRB3, PAQR9, SLC1A3, SYNPR, ZBTB38, MYO10, BCAP29, MAPK10, MYO5C, RASL12, NR2F1, PPFIBP1, CHRNE, PDE1A, PFKFB2, PDE10A, PRUNE2, KIF1A, TPM3, MYH11, MFSD8, PXK, FAM107A, SRSF10, G3BP1, NEDD4L, CHST9, AFF3, CFAP298-TCP10L, LMO7, RTN4, NCEH1, GJD2, STXBP6, GSG1L, PKIA, SNX24, BCL2L13, XIRP2, NR2F2, ENDOV, ANK1, EFCAB13, OSR1, DACT1, CCDC32, THRB, ATF3, COBLL1, STC2, GNAO1, WNT9A, PDXDC1, SLC36A1, ID4, SNX18, REV1, TPM4, LRRC7, KRT18, MYLK, PHACTR1, GRIN2C, ZNF711, ADAMTS3, HSPB6, GABRE, FAM216B, FBXO17, CPNE5, WHRN, HMGCS2, TNK2, HCN1, KCNJ2, PDLIM4, CPNE8, TLN2, AOPEP, SGSM1, MCL1, PDE11A, NAB1, SPIRE2, COX7A2L, USP44, TRABD2B, CGNL1, C3orf52, LRRN2, SCARB2, TRMU, LIMS1, DPYSL3, TAGLN, GOLGA7B, ITGAV, SLC36A2, LCN12, ITGA9, AIG1, RELT, CHL1, CPLX1, SFRP1, CSF1, RHBDL3, PHETA1, C5orf63, SLC35G1, SLN, SLC39A8, TCEAL2, PCDHGB4, SRGAP2C, CAST, SORBS2, OTOGL, NMNAT2, ARB2A, LINGO1, SLC17A9, SLC5A12, DERA, SBK1, DHRS9, SLC7A11, XYLT1, LBH, RCAN1, CFAP61, TOX, BNC2, NPTX2, NFASC, TNNI1, CCSER1, SCN1A, SRGAP2B, FAM181B, VSIR, TENM2, COL1A1, TRDN, CEP126, GNB5, L3MBTL4, VIPR2, FRMPD2, SLC6A6, PRKG2, IDH1, VWA3A, MZT2A, TSPAN7, H2BC21, SUSD4, SELENOS, SLC35F1, MAP1B, VASH1, SMAD7, TPCN1, ALDH1A2, PPARA, DOCK5, ABCC9, EDA2R, DERL1, ITGB3, NLGN1, SOX15, NSUN7, ELOVL6, SYNPO2, WBP2, HYAL1, SNX22, EPHA4, DIAPH1, RASSF9, CPSF6, PLCE1, GJA5, SDHA, ZNF365, TSTD1, CEP83, EPDR1, ELMO1, CPLX3, PDE1C, PDK3, PRSS35, NKAIN2, ACBD5, CACNA1D, ACAD8, PTPN3, HTR4, PTPN14, NTN1, RAB34, PLCB1, LRRC2, ADRA1A, SLC25A53, CAMK1D, SLIT3, DSC1, FHL2, LCLAT1, KCNK6, AMZ1, PTPRQ, TULP3, FGD4, IRAG1, PRICKLE2, NTRK2, SEMA3A, KCNK3, DAB1, DST, PAIP2B, NKTR, DDIT4L, CADM2, NCKIPSD, DCUN1D3, SRGAP3, TTLL7, DYNC1H1, PRMT8, LMOD1, MCAM, AGBL4, SLC16A7, CCN4, KAZN, PCDHGA6, TPGS2, ACOX3, CCN5, BTRC, SRGAP2, AAK1, MPPED2, PSEN1, FRMD4B, FAM180A
Column: supplementary_table_3_bbac419.xlsx-Adult_miRNA_target-Target
Caption: Click here for additional data file

Genes (1411): MRTFA, NIBAN1, TMX3, SMARCB1, ATAT1, ZNF341, TARDBP, TRIM66, AK2, ZFP36, PDK3, SAA2, LDB3, RSRP1, AIDA, SLC11A2, DLG3, BLOC1S6, RRAS, GPT2, ARID5A, HADH, ZNF81, RCAN1, PPP1R9A, PACRG, SMAD2, GPR157, CACUL1, PHF12, STC1, SERPINE1, COX14, SHMT1, TRIB3, MSI2, IGSF9B, TRPC3, CACNG8, MEA1, CDIP1, AHNAK, BAIAP2, PRR15, C19orf81, HDGFL2, NAV1, PAPPA, CDHR3, PCGF5, OXCT1, BICD1, SIKE1, BRCC3, INF2, C7, MRTFB, ST6GAL1, POLK, SIK3, BCL2L13, SORBS1, SLC8A1, GSTZ1, SMAP1, RAB20, TNNI2, UBA3, ADK, CDKN2D, NCAM1, FCMR, FGFR2, CFL2, EXTL3, FAM167A, C14orf180, AQP1, TSPAN13, CDK19, VRK2, GATA4, WAC, PHKB, KCNIP2, SYT13, FLAD1, CACNB2, ALDH3A2, B3GALT2, ADD3, MYOM1, SORCS3, SMYD1, MACROH2A1, ZBTB25, NOL3, ADPRHL1, UTP6, PRKAR1A, TBC1D1, ARCN1, AFAP1L1, ATP2A2, STUM, ITGA1, LOX, CD55, MYBBP1A, PDE4D, GAB1, MATR3, PPP6C, FHL2, TIAL1, RNF149, HIPK3, CDK20, FAXC, MAPK7, RNF141, TRIM55, FAM81A, RASD2, CAPN6, MIMS2, AEBP2, OBSL1, ATPAF1, CLDN15, MDFI, NPEPPS, SIRPA, GBP1, SFXN1, MXI1, CAPN2, HCFC2, ZNF721, NXPH3, AJUBA, ACP1, EPS8, TMEM9, NEXN, TGFA, C14orf132, HMBOX1, GPC1, TCHP, PIK3R2, RASGRP2, NSG1, CLIC4, RNF38, MPPED2, SYNDIG1, NDUFA3, SRARP, RBP1, MAP4, HSPA12A, SLC47A1, SLC5A1, CRELD1, LARP6, NFKBIZ, RPS19BP1, OLR1, PDE4DIP, TGM2, DST, CCN1, DCP2, RORA, ENO1, COL8A1, ACBD5, PENK, TCEAL4, CA5B, MARCHF9, NEU1, VCF2, H2BC21, NHSL1, LYPD3, ARID5B, CMTR2, ASAH1, AKTIP, YWHAE, RETREG1, SLN, CTPS2, ATP5MG, FABP2, UPRT, FHL1, SDC1, KIF2C, MTSS1, LRRFIP1, SYNPO, KIFC3, CASP7, ICAM1, BHLHE41, ZNF703, KREMEN1, CARD8, LSMEM2, SEC23IP, SPSB3, WDR20, SLC37A3, ANK2, ENOX1, JPT1, POPDC1, CTNND2, ZFYVE27, DDX47, CYGB, PTX3, NUDT18, FGF13, SAMD4A, GRAMD2B, ETFDH, OPTN, HIF3A, LMCD1, ASPHD1, PLCXD3, SPRED2, ESRRG, ENPP4, GJB2, PLEKHA2, ITPR1, DNAJC21, LRRC8A, PDF, SLC24A3, LPL, KIDINS220, MBD2, MRPS12, GABRA2, REEP1, CCR10, ODF2, RGS4, PLEKHH3, TNIP1, MRAS, PGPEP1, RHOQ, DHX35, SOD2, COMTD1, RAMP1, HDAC9, GHDC, ZNF286A, SARAF, LRRC38, SYNE1, CAPZB, LEMD1, GNB4, MARCHF3, GNB5, GRK6, SRL, IGF2, UQCC6, SPOCK1, VPS54, XKR6, GDF2, PPM1K, NDUFAF5, PMEPA1, ADGRL2, LUC7L2, SLC25A12, POFUT2, HSPA4L, HNRNPD, EPS15, ORAI2, INAVA, TM4SF1, PHACTR4, SRCIN1, ZFP28, COG3, PPP1R3E, BCL11A, VCAN, G3BP1, SNX24, ZC3H14, CYSLTR2, RDH13, SAMTOR, CPNE5, CAV2, VPS13D, SPEG, MYEF2, STRA6, GPX3, STAU2, AVPI1, FEM1C, PLCL2, HOXC9, INPP5J, HCN4, KCNJ11, KLK6, OXSR1, ASPNAT, COL1A1, SUSD6, ARHGAP31, FHIP1A, MYPN, GVQW3, SLC35E2B, MB, ZNF155, CSKMT, LACC1, ACOT11, KLRD1, MTUS1, BCL6, CYBRD1, BAHCC1, B4GALNT3, MBNL2, ASPH, ANG, TNNI1, KCNJ8, PLP2, NME2, PLCXD1, SSH2, SPX, CADM1, EDA2R, MGP, UACA, PRELID2, MANBA, RBFOX2, CELF5, ATG5, IER3IP1, RCN2, KCNQ1, DIXDC1, JAK1, CSNK2B, PPP2R3B, NUP93, BCO2, GRID1, SEC61A2, AKT1S1, ABCG1, EFNA3, ITSN1, STX4, PIF1, FAM43A, MELTF, RAB37, RAD23A, ADCY6, SMPD1, UBE2L3, RAP1GDS1, DEGS2, MRPL48, NR3C1, ADM, TRDN, GYG2, THOC2, MFAP5, NXF1, MPHOSPH9, FARP1, KCNQ2, SEC14L1, BMP7, GATD3, RHOT1, VPS45, TPI1, CACNA1C, LRP11, RASGRP3, PRICKLE2, LRCH1, JKAMP, PHAX, C1orf115, DAAM2, TRMT112, TRIM37, NFIA, MSTO1, REST, DCBLD2, CXCL12, HNRNPL, UBE2B, EGLN3, IL1R1, MYL7, CTCF, PDGFD, UBE2V1, ALG9, TFEB, PPP2R5B, FUT3, DGAT2, TMEM151A, TPM4, DMPK, HNRNPA3, CRLS1, NIPSNAP3B, NIPSNAP2, KCTD16, BFAR, TSLIG2, ZMAT4, SLC28A3, TTC39A, TPD52, GRK4, TIGD6, ZFAND6, SAMD12, NREP, ZNF415, ACTL8, DHRS9, CRISPLD2, PARM1, PER3, SDHA, PRICKLE1, RCAN2, CRIP2, RPS24, ATP2B2, PLAAT1, MAN2A2, AFDN, CAVIN1, RGS3, HSPB2, MITF, HLA-C, TRIM47, ACACB, EMC10, SYPL2, PCDHGC4, MAP3K20, EPB41L4A, THRB, TP53INP2, NFS1, IFNGR2, TOX, SUSD4, DRC4, CASZ1, TET2, P4HB, DDIT4, PTPRK, NECAP2, PLEKHA5, ADAMTSL1, ADAMTSL4, ANP32E, LMO1, TLE4, DUSP26, DUOXA2, NCOA3, UBE3A, COL16A1, HNRNPC, SNX13, TMEM38A, USP47, FGF18, CBX7, CITED4, TRNP1, ACAA1, EIF1B, PLPP7, CYTH2, IGF1, FAM131C, CREM, DIS3L2, FAM78A, PPP1CC, ADCY5, MEF2C, CCDC186, LGI4, ANKRD34A, STAC2, INAFM2, KLF9, IDH3A, VWC2, EEF1E1, SGIP1, ARL4A, DESI2, SLC2A4, TMLHE, MXRA8, CYRIB, COX4I2, PROB1, MBNL1, WNK1, ZNF394, ERBB3, FAM241A, FAM110C, PPFIA4, PAIP2B, CUX2, CSNK1D, TMEM144, SRRM1, METTL21A, SRPX2, RHOBTB3, OSBP2, LYNX1, UQCRB, ITPKB, TCP11L2, GPNMB, TCAIM, ATP6V1G2, DDX1, C11orf24, TPCN2, DNAJC25, MYZAP, LRRC14B, ARHGEF37, LST1, FGF7, SPG7, FSD2, OSMR, GPI, ACKR2, IRF9, RPS19, ACAT1, LIN7A, HECTD4, SYT7, DHRS3, B2M, ALDOC, MPC1, ARHGEF7, CLEC2B, FRMD5, PSMB8, SLC25A36, ZNF397, STMN3, TRAK1, POU4F1, PFDN5, NEURL1, DTNA, RPS27L, DDN, CDC14B, IFNAR2, CCN4, PDPN, TCEA3, ZFYVE28, PLA2G2A, MARCHF7, THAP7, NKX2-5, FBXO41, NQO2, LDHA, TDP2, SVIP, SMCO1, EPAS1, SLC25A4, CRY2, GATB, FLCN, CYFIP2, ITGB3, HBEGF, CAST, MAP3K19, ASPN, CARHSP1, KCNE2, KCNMB4, RASD1, MTMR7, TCEA2, TRPM4, FBXO2, TTC9C, USP3, TNS1, SPHKAP, RPL15, HOXA3, WNT2B, KANK2, A2M, MED31, SBF2, FERMT1, CALD1, PARP16, CYB5R1, CAMK1D, POFUT4, LMNA, ARMC10, CAMK2D, CSRP3, CCNDBP1, RER1, ALDOA, CAMLG, MYOZ2, MCAT, TMEM263, TLCD4, SRPX, CSF1, ABL2, ARPP19, G3BP2, MAGI1, NCKIPSD, LSM14A, LAMA4, MYL3, CPNE3, LGALS8, MECOM, PRP4K, NOAZFP, RICTOR, DDX5, HID1, TMEM47, CCL21, ZNF431, CDC42, TMEM225B, DRD1, ENTREP1, WNT9A, TRADD, DGKZ, STX11, ZZZ3, BRAF, RNPC3, THAP12, SUPT16H, RAB26, ITGA7, GSTM3, CAP2, ZC3H7B, H2BC4, ELF4, BTD, EPB41L4B, TMCO4, FAM53B, CCDC69, CARD19, WNT11, ABCA3, PDLIM2, MGAT4C, SLC1A3, SPAG8, ARHGEF12, NDUFA5, SLC38A3, MTUS2, PPP2R2B, SND1, EPS8L1, PHTF2, RIMS3, KCNN1, NMNAT1, CREB5, TFDP2, PPP1R1A, AP2M1, ZNF195, EEF1A1, VSTM2L, CSDE1, PAQR5, CHID1, PDCD6IP, SIAH2, ADAMTSL5, RBBP5, TCAP, CEP63, USP2, TMEM40, HCST, RAP1GAP2, HOXC5, ATP1A2, CTPS1, SKIL, CTSC, GPR146, PCTP, EML3, GBP3, ERC2, SCARB2, POSTN, MRPL52, SCX, MASTL, GART, COMT, SEPTIN10, HS3ST4, TPD52L1, AZI2, PLN, UPK3B, JUNB, RPS6KA3, TSTD1, ATP1A3, CNOT6, ZBED3, LANCL3, HEY2, PIAS2, EYA1, PDLIM1, FBXO32, GLOD4, PPM1G, NEDD9, UNC13D, CNKSR2, ZMAT3, ACO2, MMP1, FAM13C, DBP, PPP1R3G, B3GALNT1, ALAS2, CEP85L, SVEP1, NRN1, GCOM1, POPDC3, LMOD3, CDKL2, WEE1, FXYD1, COPZ2, PPARGC1A, ANKRD18A, PCDHAC2, AASDHPPT, BCL3, MGLL, TTN, SEC14L2, ETF1, SNAP47, SPATA2, GAPDH, ITPRID2, DOCK9, CD59, IRF6, CKM, DRAM1, SACK1F, PDGFC, CERS5, RRAGD, TMEM176B, RHCE, CADPS, TSN, PIN4, SHISAL1, GPBP1L1, TRH, LCN12, GBF1, SETD3, SCAPER, SSR3, EGF, TTC3, DUSP8, CYB561D1, SNAI3, DLGAP4, FIBIN, HOPX, TBL1XR1, PLSCR3, ANXA8L1, PPP1R12A, DSE, NRDE2, SQSTM1, SSR1, WSB1, HADHB, NR0B2, TRIR, RHOC, CLN5, KCNQ5, RAB6B, GOSR2, CTSB, FOXF1, NEO1, STAT3, CSNK2A1, EARS2, RARRES1, FNDC5, CEND1, RBM39, PRRG1, RHOBTB2, SLC20A2, PPIE, GLS, MPV17, LYPD6B, SLC16A7, SLC44A1, DNAJC6, NDRG4, TRIM9, LIF, EIF4B, HELZ, ARFIP1, KIAA1328, ABCA8, ADAM33, PPFIBP1, PALM, USP21, ADAM11, RAB5A, TMEM176A, HACD1, MAFK, C10orf71, NHLH2, LRRC4B, IDH3B, TSHZ2, DMKN, CARNMT1, ACAD9, GPD1L, PAM, NMD3, TSPEAR, CNTN5, S100A8, INPP4B, KANSL2, PPP1R14C, WNK2, TNNC1, ANKRD9, DNAJB1, RNMT, SOBP, ARHGAP26, MLLT3, CCL26, ARAP3, PFKFB2, ELMO1, STXBP1, UBE2K, SORBS2, SLC1A4, SSPN, PAX6, HSPB8, CCNH, GBP2, SPATS2L, SGCA, GCNT2, IRX4, MAP6, SV2C, ZBTB3, HBD, ICA1, ZMYND11, PHLDA3, DAAM1, SLC44A3, FAM162A, SRP72, SIAE, COL4A6, ATPAF2, CLDND1, KDELR3, SEMA4D, NUDT4B, ZFAND5, MTHFR, DPYSL4, TMEM106C, CAMK2B, SKP2, SIAH3, GGA1, ATXN1, RIMS1, PPP1R13B, EIF4G3, IGFBP5, DCAKD, UBE2QL1, CCDC32, MYADML2, TDO2, XPO4, SPATA18, TMEM14C, BSPRY, NGFR, MASP1, CRYAB, GCDH, TBC1D9B, G0S2, PPP1R8, B3GNT7, ZBTB44, TMEM50A, MSRB3, PRMT5, FAM20A, ZNF793, HSPA6, ABAT, ADAM23, COPS6, PPTC7, RAB1A, INSIG1, PPP1R3A, MYLK, RNF207, PDK2, LYPD1, DPY19L1, PLPPR2, AK4, IGFBP2, NR4A3, BZW2, MYBPC3, NEK7, SGCB, CDKN1A, LRRFIP2, UBE2A, DUSP3, KRT8, GPR39, KLHL24, LUM, SULF1, SERTAD3, RNF6, HDDC3, PPP6R3, SLC39A13, ZNF385D, SLC2A12, DENND3, PMM2, CDCP1, GYG1, CORIN, ELL, FBXL17, FBXL7, RASL10A, NBPF11, DCLK2, CLIC5, RIMKLA, MYO1E, CREBRF, ERO1A, MIF4GD, AHCYL2, CCDC90B, INSIG2, NFIC, STXBP6, CSDC2, ATP13A3, RGS11, HTT, BBC3, SEMA5B, CCNB1, COMMD3, PDHX, CELF2, JMJD6, NPTXR, ADAMTS14, ADORA2A, PPP1R3C, BMERB1, PDCD4, GBA2, ZNF655, SLC6A6, RBM4B, NR2C2AP, MLIP, NMNAT3, PABPN1, MROH1, PTAR1, SLC2A1, JPH1, SRRM2, RALA, TESC, SEPTIN6, GRIA3, MTMR3, MATN2, EPN3, BAG1, TMC6, MICOS13, LRRC75B, RAI14, CYP2R1, PANX2, NAP1L1, SP100, COXFA4L2, NDUFA10, WLS, IGFBP3, PHACTR1, XPR1, TAC4, C12orf75, FGF9, KCNK3, MYOF, C11orf96, SLC9D1, CISD3, MDK, COL11A1, PPL, ERICH5, PITPNM2, WIPF1, GALNS, BCL2L2, CIRBP, L3MBTL4, TMX2, XRCC5, FGF11, HIC1, PPP1R1B, ZNF138, USP40, FRMD3, FNDC10, AKAP19, GREM2, RDX, PEX10, SCHIP1, MRPL27, ZNF586, E2F6, ESRRB, MTERF3, LURAP1, SHFL, ITGB1, PLAAT3, CD47, CA7, TRIM2, LMO7, MIA2, LDLRAD4, LEFTY2, DTNB, VIPR2, SUN1, RBBP6, COL4A1, SLC17A5, ZNF529, ISCU, NARF, SKP1, PAPSS2, TOM1L2, NFIB, LRRTM3, HK1, RGS9BP, DIP2A, TPM2, CMC2, KLHL31, PER1, LAMTOR4, NPPA, OTUB1, PRKAG2, KDM4B, IL6R, TPM1, PIK3CD, C1S, PHF20L1, FAM161A, COX5A, GPRC5A, CREB3L1, STX3, PDLIM5, SEC14L5, RBPMS, DMAC2L, UQCRH, CSPG4, ZNF436, PKM, PPP1R12B, GPRIN3, COL8A2, ACSL1, PLEKHJ1, FABP3, MICAL3, STING1, TRIB1, MORN4, REEP2, UQCRC2, KDM4C, NNMT, DDX24, ASB2, PACS2, NRP1, HOXB3, NAAA, DCN, LIMS1, ZNF182, POLR2F, UBA5, INKA2, NUPR1, CCDC85A, ABLIM1, ARHGEF9, CHN2, CDKN2A, RBMX, RBM24, PRDM16, SEMA3B, BHLHE40, FBXO3, CCDC77, MCFD2, LBR, ZNF25, SOX9, ELF3, TMEM191B, RIC8B, ZNF302, STC2, CYRIA, HIVEP3, TCTN1, KLHL40, IL17RE, ARL6IP4, A4GALT, CIART, DEF8, NDUFS7, ST7L, CCDC9B, DGKH, COMMD6, ADCY9, ZSCAN25, APLP1, KAT14, PQBP1, CTNNB1, ZNF44, STRIP2, INHBA, ABHD18, MARK3, STMN2, VSIR, PXYLP1, ENPP5, MAPRE3, SGPP2, NISCH, PRR36, ZSCAN18, RBM11, NHLRC1, ARG2, PDGFRA, OSBPL2, CACNA1D, STX10, GDI1, PXN, N4BP3, SLCO3A1, SORT1, OAZ1, SLC50A1, WHRN, RBPJ, KCNH7, STARD4, CEP95, OPRL1, BNIP3, ADGRE5, HSPB7, SEC22A, ST3GAL3, RAB3IP, TNFAIP8, HSPB1, PSD3, STRADA, AGT, PDLIM3, AFF1, CREB3L2, TMEM59, RCC1, GABARAPL1, IL1RAP, FAM153A, CEP112, SAP30BP, NFATC2, ACTN2, RAB3A, TEC, YOD1, SEC11C, HPCAL4, ZCCHC17, GRB10, HSP90AB1, RTN3, CLDN23, ADM2, RASSF4, CREG2, RERG, SYNM, PBX1, SPTB, HPS4, EPHA3, NPEPL1, BAX, ABR, CNN3, SERPIND1, TOR1AIP2, YPEL2, GALNT2, KAZALD1, FOXN3, DPH1, ADCY1, HCFC1R1, ARHGEF3, SLIT2, ARFGEF3, HOMEZ, STAM2, RINL, CD44, NINJ2, CALM3, TFPI2, RNASE4, ADORA1, SLC26A9, LNPEP, SNU13, APBB1, CD68, GIT2, LRRC39, LARGE1, BET1L, UPK1A, PPARGC1B, TBX21, ACOXL, GOLIM4, PIK3IP1, RTN4, HOXC8, GPAT3, RND3, TMEM65, DNAJB9, TIMP3, RBM47, RNF144A, RAB11FIP5, IQSEC2, CTSL, BROX, PAEP, IL18, GJA3, PM20D2, PRKAA2, BDNF, FBXO40, ATP11A
Column: supplementary_table_3_bbac419.xlsx-hESC_miRNA_target-Target
Caption: Click here for additional data file

Genes (225): HCCS, RAB6A, DIMT1, PSMC3IP, NTMT1, DBNL, HDLBP, RAB5A, NR2C2, TBCB, GLYR1, SPARC, SPA17, ERGIC1, BCAS4, CTSB, MAP2K1, GPSM2, GYS1, GLIPR1, KAZN, CERKL, HSPG2, TPGS2, ZMYM4, PSAP, CMTM5, SRPRB, PCM1, SLC38A10, EPHA4, ASPH, SLC19A1, WDR1, BBIP1, SMIM19, SON, ATP5F1A, TCHP, ENTPD5, SYNC, NUCKS1, ACTMAP, SPCS1, SCRN1, STK24, RGP1, PEA15, BEST1, SLC5A6, LDHA, ZCCHC17, POLR2C, TCP11L1, MFSD11, TRIM14, APP, FADS2, GUF1, MCMDC2, TPM1, TMEM79, MROH8, PDXDC1, USP8, CDC42SE1, CNN1, PLEKHG3, LTBP3, GLRX5, TECR, IGF2, NEBL, OGFOD1, VPS26B, BCCIP, KRT8, GIT2, KARS1, ANAPC13, CCDC51, TTN, TPD52L2, ZNF544, SLC35A3, LIMD2, MYL4, RLIG1, EIF5A, BRF2, FZD4, MRPS34, PDHA1, PLLP, EMC10, CNNM2, ATP1A2, MYH10, VCF1, SNX24, HDGFL3, ATP1B1, PPIL2, C1QBP, PLTP, BTD, ARMC5, PAM, FHOD3, LTAP1, SAP18, MPPE1, RPL35A, TIMM22, YIPF2, MEF2A, POLG, LTO1, SDR39U1, MYRF, SCYL3, PCSK7, UQCC3, SAE1, POLR3H, APPL1, CCND1, BECN1, MYL7, NDE1, RPL14, CIMIP2A, IDH3A, THAP6, NOC2L, ATP5F1E, VSIG10L2, NUP62, SPTBN1, CALD1, COL2A1, GGACT, MRPL19, OGFOD2, FANCI, KRR1, RAB35, SERF2, THRAP3, AP3D1, CDK4, ATF5, B3GNT4, UBE2E1, PAQR4, CEBPZOS, C15orf40, FARP2, TP53I13, EXOSC9, C19orf44, HIGD2A, CANX, P4HB, TNNT2, ATP1A1, GPR137, PRKCZ, MYH11, MAT2A, RAB3IP, FBXO32, KCTD2, TIMM17B, RFC5, MAPK1, ABI2, PLPP1, PITPNA, ARPC4, CFL1, GPANK1, HDGF, CDCA7L, ITGA7, SNAPC5, LMAN2, DBN1, HSD17B1, ADH5, MOCS1, PACRGL, TGFB1, ATP2A2, ANKRD1, CLTC, FAM222B, RPL13, MEIOC, PAFAH1B1, MMACHC, PGM5, TSLIG1, DSE, NCOA4, ACTN4, SNX22, PALLD, WNK1, TMEM8B, KCP, SKP2, UTP15, CLCN6, ST13, NDUFA2, QTGAL, PPP2CA, RAD1, ANKS1B, VRK2, RSPH10B, MGAT4B, FBXL3, MLLT11
Column: supplementary_table_8_bbac419.xlsx-Covid_cluster2_miRNA_targets-Unnamed_1
Caption: cardiac function, such as myofibril assembly and muscle contraction (FDR < 0.05, Figure 3C, **Supplementary Tables 8**)  Click here for additional data file

Genes (316): C22orf23, AP3D1, SLC5A6, RAB35, CNNM2, APP, RLIG1, SAP18, TP53I11, HNRNPA2B1, CDCA7L, APPL1, SAE1, PAM, KRR1, TRIM14, PITPNA, SNX24, PTPRA, THAP6, CCND1, LTAP1, MYL4, EFCAB10, ZMYM4, TECR, MEIOC, IGF2, ATP5F1A, NDE1, DNAJC17, TP53INP2, RPL11, GUF1, SLC35A3, TMX2, KCTD2, BECN1, COPG2, RCHY1, EXOSC3, UQCC6, GOLGB1, KLHDC4, EME1, NEK9, UNC45B, SMPD4, TUBGCP4, RPL35A, CDC42SE1, OGFOD1, DBN1, ACO2, DES, FARP2, CLTC, NUCKS1, NONO, SPTBN1, MYADM, CDK4, BBIP1, TSPAN18, BRF2, SLC35E4, P2RY11, EIF5A, ATG10, MBD5, MROH8, SERF2, GTPBP1, NT5C2, CEP68, VPS26B, OGFOD2, CMTM5, MYRF, RUSF1, PDHA1, PRPF8, FANCL, MMACHC, LIMD2, SLC19A1, ACSBG1, MRAP, ENOSF1, ADAR, ITGA7, NUP62, FARP1, GYG1, TMEM179, CNN1, TXNL1, CANX, LTO1, TMEM263, FAM222B, DPCD, PEA15, PLTP, SLC6A8, KIAA0319L, TSPYL1, PCSK7, RAB6A, NAA15, SH3BGR, ATP1B1, FNTB, TUBGCP2, MGAT4B, MXD3, ABHD2, MOCS1, GGCX, ORAI2, SPA17, RTL8C, USP8, PRDM2, ACTN4, CTSB, BEST1, BTD, SCRN1, ATP2A2, DSE, SNX22, GLYR1, KNOP1, LRRC59, LDHA, GLIPR1, SLC3A1, TPM1, SPCS1, HNRNPUL1, CCDC51, PRRC2C, HDGF, CENPO, C15orf40, CEBPZOS, RABGAP1L, CLCN6, GGACT, CHERP, HSPG2, UBE2E1, PREB, MPPE1, BRD7, UFM1, FBXO32, TTN, ARPC4, PRPF40B, STUB1, LTBP3, BMP2K, GYS1, ATP6V1C2, LMAN2, STK24, CEACAM1, ZNF215, SYNC, EMC10, ST13, RAD1, KCP, PLEKHG3, TNNT2, GOLIM4, PTMS, FAM117A, ATP1A1, ADAM17, UTP15, HSPB7, TMEM8B, P4HB, NOP14, MYH10, PLXNA1, ANKRD6, SRPRB, HDLBP, ATP1B2, ADH5, PSMB7, MLLT11, CFL1, HDGFL3, MAT2A, HEATR1, ATF5, ERGIC1, B3GNT4, ELK4, CHD3, TAGLN, RSL1D1, HIP1, RPL13, DBNL, POLR3H, PIAS2, PCM1, TCP11L1, RAB5A, GPANK1, EPHA4, SLC25A35, ABCB9, PGM5, LRRFIP1, BCCIP, AFF4, TMEM79, ASPH, SKP2, NEBL, CYB561D2, WNK1, PPIL2, ACTC1, ZCCHC17, ARL6IP4, KAT5, KIF9, SYNM, KIF13A, PPHLN1, NKX6-2, MAP2K1, MYH11, MRPL19, IDH3A, MAPK1, SLC38A10, CHTF8, FZD4, NR2C2, HIGD2A, BAZ2A, SON, BCAS4, PALLD, ELOA, DIMT1, PACRGL, THRAP3, UTP23, RPL14, LDLRAD2, TPGS2, CERKL, APLP2, CLVS1, HCCS, PAQR4, SNAPC5, ANKRD17, MEF2A, CDC42EP3, TIMM22, CALD1, ANKS1B, VSIG10L2, RAB3IP, SMIM19, FADS2, RPAIN, MYL7, NKIRAS2, DENND2B, ATP1A2, PPP2CA, AP1M1, DIS3, MDH2, NTMT1, KAZN, SCYL3, TSLIG1, DCLRE1C, MAP4K4, MYL3, ABI2, GIT2, SYNPO, ENTPD5, MYOCD, ZRANB1, ZSCAN31, BRD3, PMPCB, ATP5F1E, POLG, PAFAH1B1, ANAPC13, VCF1, HIPK2, FBXO11, QTGAL, ZNF544, GPSM2, MFSD11, RGP1, PDXDC1, POLR2C
Column: supplementary_table_8_bbac419.xlsx-Covid_cluster3_miRNA_targets-Target
Caption: cardiac function, such as myofibril assembly and muscle contraction (FDR < 0.05, Figure 3C, **Supplementary Tables 8**)  Click here for additional data file

Genes (244): ACTN4, RPL35A, APPL1, MASTL, HCCS, PIAS2, HK1, DYNC1H1, PPIL2, RPL13, MROH8, OGFOD2, ATF5, GYS1, CIMIP2A, PDHA1, MLLT11, ZCCHC17, TGFB1, TPM1, CEMIP, MYL7, MYL4, NDE1, DENND2B, ABI2, DIS3, RUSF1, KIF1C, GPSM2, MAT2A, RABGAP1L, RFC5, TCP11L1, RLIG1, GNB1, NEK9, DBN1, MOCS1, SAV1, VCF1, ERGIC1, LRRFIP1, GLYR1, STK25, ARMC5, TAGLN, LDLRAD2, HSPB7, TCHP, MTHFD2, ZNF544, SMARCB1, NTMT1, CFAP410, PAQR4, SLC5A6, LRRC59, KCP, NR2C2, PALLD, DSE, BRD4, LDHA, SYNPO, ADAM17, PCSK7, ANAPC16, ACTB, UNC45B, CNN1, KAT5, CNNM2, NDUFA2, LUC7L2, KNOP1, KIF13A, VRK2, TAF11, THAP6, MMACHC, PEA15, NFE2L1, EIF2AK1, TSLIG1, NAP1L4, PLEKHG3, KAZN, C15orf40, ATF6B, RAD23A, SRPRB, SNAPC5, PAFAH1B1, ZMYM4, PLXNA1, WDR1, POLR3H, OGFOD1, PRRC2C, VPS37A, SCRN1, RAB3IP, CCND1, TPGS2, NAA15, ALDOC, NCOA4, AP3D1, TSPYL1, PCBP2, C22orf23, FZD4, APP, MAP6, SORBS1, APLP2, HDGFL3, SON, RPL10, NPRL3, GNAI2, RCHY1, SAP18, RTL8C, ACTG1, ATP5F1E, STK24, MAPK1, PDXDC1, CDK4, WNK1, SPA17, CHTF8, KDM2B, FANCL, HIPK3, MRPS34, BEST1, KRR1, SLC19A1, MRPL19, TMEM79, TMEM97, CUL4A, GIT2, LTO1, CEBPZOS, ANKS1B, IGF2, ZSCAN31, RAB7A, KDELR1, FARP1, CDC42SE1, YIPF2, CLCN6, TTN, ADORA1, PRDM2, SMPD4, KIF9, BTG1, CMTM5, DVL3, THBS1, HNRNPUL1, IDH3A, EIF5A, GLIPR1, SKP2, MAP4K4, ASF1A, DBNL, PACRGL, LNX1, PDE4DIP, NUP62, TMEM87A, SLC20A2, RPL14, SLC35A3, LTBP1, LIMD2, FAM222B, FBXO32, MCMDC2, MAP3K12, PCM1, VSIG10L2, GABPA, EPHA4, TUBGCP4, MEF2A, NEO1, P4HB, RAD1, AFF4, VPS26B, TRMT112, CLTC, FANCI, CENPO, NKIRAS2, SPCS1, FGF2, FARP2, SNX22, CFAP157, SH3BGR, DONSON, EMC10, SCYL3, BECN1, ARPC4, CTSB, UBE2E1, ASPH, CERKL, PPP2CA, NT5C2, NEBL, BAZ2A, RBIS, SERF2, SMIM19, TMX2, DES, CYB561D2, TVP23A, RAB5A, POLR2C, UTP15, ELOA, THRAP3, HDLBP, ENTPD5, KIAA0319L, USP8, ACTMAP, NUCKS1, PSMC3IP, NOC2L, ATP1B1
Column: supplementary_table_8_bbac419.xlsx-Covid_cluster4_miRNA_targets-Target
Caption: cardiac function, such as myofibril assembly and muscle contraction (FDR < 0.05, Figure 3C, **Supplementary Tables 8**)  Click here for additional data file

Genes (432): SNX32, NKX6-2, RPL14, GIT2, CYB561D2, DBN1, HDGFL3, NTMT1, ABCB9, RAB35, PCSK7, USP8, FARP1, KCP, ZNF219, ORAI2, SYNPO, MAP2K1, CENPO, ANKRD1, ZSCAN31, BTBD18, CHD3, NHP2, YIPF2, RPL13, TUBG1, ALDOC, HNRNPA2B1, ABI2, ITGA7, MBD5, SDR39U1, NOP14, RPL23, TMEM179, PPP2CA, ACTN4, CEMIP, ERMP1, ACTB, SDCCAG8, XPO4, CS, SLC35E4, SLC2A4RG, NKIRAS2, SKP2, HIPK3, RAD23A, CALD1, STUB1, TAF11, NPRL3, MYOZ2, PCCB, FAM222B, GPSM2, ZMYM4, MMACHC, ATG10, MRAP, APPL1, BCAS4, ATP1B1, LDHA, GLIPR1, STK24, CANX, ATP5F1E, DSE, TMEM8B, HSPG2, ANKS1B, ZNF428, CLVS1, SORBS1, HIF1A, TSR3, B3GALNT2, MAT2A, SON, CHTF8, TVP23A, ZRANB1, CRYZ, CERKL, GUF1, FEM1B, NFE2L1, DGAT1, UBE2E1, WDR1, TIMM22, HSD17B1, COL2A1, ACTMAP, ENTPD5, SSB, BRD3, PPP6R2, TCHP, TNC, SYNC, KIF13A, HEG1, SMIM19, APP, MAPK1, CNN1, PRKCZ, RAF1, PSMB7, MAFK, ACTG1, ZCCHC17, WNK1, REV1, HCCS, NONO, PMPCB, ANAPC13, AP3D1, PAFAH1B1, ZNF215, CIDEB, PAM, PRPF40B, HNRNPUL1, AP1M1, ILK, ITGA6, NCAPD2, DVL3, TIMM17B, MCMDC2, SH3D19, TAGLN, VPS37A, ZNF544, KAZN, DIPK1B, SNAPC5, PIAS2, TRMT112, EIF3L, POLG, EMC10, SNX24, POMZP3, LDLRAD2, IDH2, ARL6IP4, RAD1, PRPF39, TMEM97, FAM228B, SMPD4, C15orf40, QTGAL, SERF2, NOC2L, NT5C2, CEBPZOS, SEPTIN2, DDAH1, CHD8, RSL1D1, PGM5, PSAP, GABPA, MOCS1, GPRC5B, CNNM2, MYH6, TUBGCP2, EIF5B, TP53INP2, EIF5A, RPL10, ACSBG1, VSIG10L2, ACO2, BCCIP, HIPK2, MAP4K4, DYNC1H1, BRD4, TSPYL1, GLRX5, USP13, MRPS34, LDLR, SCRN1, LYST, MEF2A, TGFB1, KIF9, RSPH10B, ENO3, FBN2, BMP2K, RNF13, NUCKS1, GGCX, SLC19A1, UQCC6, CCSAP, RAB6A, SLC5A6, MYH10, BRD7, CCDC51, EFCAB10, GLYR1, EIF4G2, MRPS7, LTO1, NCSTN, FBXO32, RABGAP1L, MPPE1, RNF168, CFL1, POLR3H, ARPC4, FAM120A, UFM1, FANCI, TRIM14, THRAP3, AFG3L2, ABHD2, SLC35A3, ADH5, DCLRE1C, TP53I11, NR2C2, PLPP1, ARMC5, PLTP, TCP11L1, PRRC2C, METTL6, PDE4DIP, LUC7L2, CTSB, EIF2AK1, AFF1, HIP1, PTMS, TUBGCP4, VCF1, PLEKHH1, CACYBP, GYG1, CCND1, LRRFIP1, ATF5, EIF4G1, IDH3A, ZFYVE21, PLLP, CLTC, GNAI2, PREB, TPD52L2, UTP15, KIAA0319L, BAG2, FADS2, ADRM1, RAB7A, CIMIP2A, BTD, C19orf44, RPL35A, LRRC59, SLC20A1, CCDC7, TSLIG1, THBS1, FZD4, UNC45B, SMARCB1, STK25, MYOCD, LMAN2, MRAS, DIS3, RCHY1, TPM1, RAB3IP, C1orf198, PCBP2, PPHLN1, NAA15, THAP6, MLLT11, CUL4A, ATP5F1A, BEST1, KCTD2, PLEKHG3, RFC5, OGFOD1, SUCLA2, EPN2, ST13, ADAM17, GGACT, VPS26B, NDUFA2, PTPRA, ERGIC1, BAIAP3, HIGD2A, RGP1, B3GNT4, PDCD4, HDLBP, PRDM2, HRC, SNX22, KRR1, SPTBN1, GPANK1, TBCB, CMTM7, DIMT1, FGF2, LIMD2, KLHDC4, LTAP1, PPIL2, RBIS, ENOSF1, SAP18, GTPBP1, LRIG1, TNNT2, DNAJC17, PAQR4, POLR2C, DENND2B, SPCS1, ANKRD17, P4HB, IGF2, MTDH, SHOX2, RPAIN, C22orf23, PITPNA, SCYL3, PACRGL, SRSF2, PBX1, SRPRB, CDC42SE1, PCM1, HDGF, SLC6A8, NEK9, SAE1, SFRP1, CDCA7L, EPHA4, FARP2, NUP62, ELOA, KNOP1, SPA17, DBNL, HEATR1, PDHA1, CMTM5, PHYKPL, MYL7, MASTL, SEPTIN9, NDE1, HSPB7, MYL4, P2RY11, COPG2, ANAPC16, MRPS25, ZBTB25, CEP68, PALLD, MXD3, TCEAL9, SLC25A35, SLC2A12, BRF2, CLCN6, ATP6V1C2, PEA15, ACP2, MRPL19, ASPH, SPARC, PDXDC1, CDK4, RANBP9, OGFOD2, GPR137, ATP1A2, G6PC3, CFAP157, TMEM263, SEC23A, PLN, NEBL, CHERP, SF3A1, FBXO11, ATP5ME, HYI, BBIP1, UTP23, MYRF, SLC38A10, FRAS1, RTL8C, DNAAF5, TECR, GYS1, RUSF1, TPGS2, ATP2A2
Column: supplementary_table_8_bbac419.xlsx-Covid_cluster5_miRNA_targets-Target
Caption: cardiac function, such as myofibril assembly and muscle contraction (FDR < 0.05, Figure 3C, **Supplementary Tables 8**)  Click here for additional data file

Paper: PMC9677482 (part 1 of 2)
